Paper: PMC8974296
Source: Rummagene, which extracts columns of genes from supplementary tables. Genes are given as human symbols even where the study used another organism, and not in the table's order.

Column: fgene-13-720651.nxml--BMP8B
Caption: 6D. Interestingly, 13 out of 61 genes belong to the family of HOX genes (**Table 3**)  Hub genes of the grey moduleSIX1SLC24A4SLC6A18SNORCSPOCD1VSTM2A
Genes (9): CCL1 CCL13 CCL24 CCR1 CCR2 CCR5 CD4 CD70 CNTF

Column: fgene-13-720651.nxml--CSF1R
Caption: 6D. Interestingly, 13 out of 61 genes belong to the family of HOX genes (**Table 3**)  Hub genes of the grey moduleSIX1SLC24A4SLC6A18SNORCSPOCD1VSTM2A
Genes (9): CSF2RA CSF2RB CSF3R CX3CR1 CXCL10 CXCL13 CXCL17 CXCR1 CXCR2

Column: fgene-13-720651.nxml--DOCK2
Caption: 6D. Interestingly, 13 out of 61 genes belong to the family of HOX genes (**Table 3**)  Hub genes of the grey moduleSIX1SLC24A4SLC6A18SNORCSPOCD1VSTM2A
Genes (9): EBI3 EDA2R FASLG GDF15 GDF7 GNG12 GNG5 GNGT2 HCK

Column: fgene-13-720651.nxml--IFNLR1
Caption: 6D. Interestingly, 13 out of 61 genes belong to the family of HOX genes (**Table 3**)  Hub genes of the grey moduleSIX1SLC24A4SLC6A18SNORCSPOCD1VSTM2A
Genes (9): IL10RA IL11RA IL12RB1 IL13RA1 IL15RA IL16 IL18 IL1A IL1B

Column: fgene-13-720651.nxml--IL27
Caption: 6D. Interestingly, 13 out of 61 genes belong to the family of HOX genes (**Table 3**)  Hub genes of the grey moduleSIX1SLC24A4SLC6A18SNORCSPOCD1VSTM2A
Genes (9): IL2RB IL31RA IL6 JAK3 LYN MSTN NCF1 NGF PIK3CG

Column: fgene-13-720651.nxml--PIK3R5
Caption: 6D. Interestingly, 13 out of 61 genes belong to the family of HOX genes (**Table 3**)  Hub genes of the grey moduleSIX1SLC24A4SLC6A18SNORCSPOCD1VSTM2A
Genes (9): PLCB2 PLCG2 PRKCD RAC2 SHC3 TGFB2 TNFRSF11A TNFRSF1B TNFRSF8

Column: fgene-13-720651.nxml--TNFSF14
Caption: 6D. Interestingly, 13 out of 61 genes belong to the family of HOX genes (**Table 3**)  Hub genes of the grey moduleSIX1SLC24A4SLC6A18SNORCSPOCD1VSTM2A
Genes (6): TNFSF18 TNFSF8 VAV1 WAS XCL2 XCR1

Column: fgene-13-720651.nxml--ABTB2
Caption: 6D. Interestingly, 13 out of 61 genes belong to the family of HOX genes (**Table 3**)  Hub genes of the grey moduleSIX1SLC24A4SLC6A18SNORCSPOCD1VSTM2A
Genes (8): ACSL6 ADARB2 ASPM C14orf39 CALN1 CD300LG CFAP47 CHL1

Column: fgene-13-720651.nxml--CYP1A1
Caption: 6D. Interestingly, 13 out of 61 genes belong to the family of HOX genes (**Table 3**)  Hub genes of the grey moduleSIX1SLC24A4SLC6A18SNORCSPOCD1VSTM2A
Genes (8): DAO DEPDC1 E2F2 ENDOU EPB41 EVX1 F5 FOXD1

Column: fgene-13-720651.nxml--GPR27
Caption: 6D. Interestingly, 13 out of 61 genes belong to the family of HOX genes (**Table 3**)  Hub genes of the grey moduleSIX1SLC24A4SLC6A18SNORCSPOCD1VSTM2A
Genes (8): GRIN3A GUCY1A1 HAND2 HKDC1 HOXA10 HOXA11 HOXA5 HOXA6

Column: fgene-13-720651.nxml--HOXA7
Caption: 6D. Interestingly, 13 out of 61 genes belong to the family of HOX genes (**Table 3**)  Hub genes of the grey moduleSIX1SLC24A4SLC6A18SNORCSPOCD1VSTM2A
Genes (8): HOXA9 HOXC10 HOXC9 HOXD10 HOXD11 HOXD13 HOXD8 HOXD9

Column: fgene-13-720651.nxml--HSD17B6
Caption: 6D. Interestingly, 13 out of 61 genes belong to the family of HOX genes (**Table 3**)  Hub genes of the grey moduleSIX1SLC24A4SLC6A18SNORCSPOCD1VSTM2A
Genes (8): HTR2A KCNIP2 KIF2C KIF6 KIT LHX1 MYOD1 NKX1-2

Column: fgene-13-720651.nxml--OLFM4
Caption: 6D. Interestingly, 13 out of 61 genes belong to the family of HOX genes (**Table 3**)  Hub genes of the grey moduleSIX1SLC24A4SLC6A18SNORCSPOCD1VSTM2A
Genes (8): OR4N2 OSR1 OSR2 P2RY1 PDIA5 RASSF2 SALL4 SDS

Column: fgene-13-720651.nxml--SHISA6
Caption: 6D. Interestingly, 13 out of 61 genes belong to the family of HOX genes (**Table 3**)  Hub genes of the grey moduleSIX1SLC24A4SLC6A18SNORCSPOCD1VSTM2A
Genes (6): SIX1 SLC24A4 SLC6A18 SNORC SPOCD1 VSTM2A
